Paper: PMC11323117
Gene lists read by software from the paper's tables and supplementary files (Rummagene). Names were converted to human gene symbols, whatever the organism studied; row order is not kept.

Column: Table_2.xlsx-Sheet2-Supplementary_Table_2_The_details_information_of_differentially_expressed_genes_in_T2DM_GSE159984
Genes (112): CLEC7A DCN CPXM2 GBP5 PPP1R16B FCRLA PSG8 CTSV CDH17 TEX12 PIK3CG BPIFA1 PTCHD1 MAFA PDCD1LG2 CH25H ADAMTS3 CLDN6 SLC24A2 IL2RA LPL ASCL2 FFAR4 PRKCB SIGLEC8 GIMAP5 IAPP TYROBP JAML LRFN2 HCN1 SFRP4 VSIG4 PCSK9 FASN ARHGEF26 SLA MCEMP1 WAS GPNMB MMP1 HHATL CHL1 SERPINB4 GATAD2B HGF SLC5A4 SERPINB3 IL24 TFEC SIK1 MMP3 C8B TDO2 GPR84 DNASE1L3 HAVCR2 MUC5B DKK1 CHI3L1 C1QA CD300LF MMP2 EDNRB MMP19 FYB1 RGS1 GABRA2 OLR1 CMKLR1 RPH3A AMBN S100P FPR1 PI15 LAPTM5 BMP3 MSR1 C1QL1 CSF3 PAX4 SIRPB1 C1orf162 SLC26A4 AQP9 CLEC5A BPIFB1 C1QC EPN3 SLCO2B1 SLC2A2 PLEK CD209 LSP1 CCR5 CD86 ALOX5AP SLC38A8 FTCD LRRC15 SLAMF9 CYP1A1 C3AR1 CD52 APOD TWIST1 GPR34 HLA-C GREM2 IL1B FGR RBP4

Column: Table_3.xlsx-Sheet2-Supplementary_Table_3_The_details_information_of_differentially_expressed_genes_in_AS_GSE100927
Genes (742): FAM78A IQGAP3 LST1 TMEM100 FGR ITGB7 ALOX5AP CD163L1 FOXC1 SLPI SFRP1 IL21R ARHGAP45 CEBPE NPC2 RBPMS2 CD74 ANXA3 HPR MRAP2 FOLR2 MXRA5 CYP27B1 GAS2L3 IL17RD KCNJ2 BTC ADAMTS8 STMN2 SLC28A3 CDH19 RNASE6 ACKR3 FAM180B CYTH4 IL1RN C16orf54 ZEB1 TRPV2 IGFBP1 HVCN1 LTB NAP1L5 PCDH11Y DIRAS1 SIGLEC7 MUSTN1 MYBPH NFIX SOWAHD ITM2C ABCC9 NCF1 BATF TTLL7 ABCA8 IGFLR1 LILRB2 MPEG1 TBC1D2 OGN HMGA1 TIAM1 FBXO41 HLA-DQB1 SDIM1 MAFB PYCARD TMEM176B LHFPL2 IGF1 CCL3 LILRA6 DENND2D SBSN CSDC2 SRRM4 HLA-DMA C1QA GRP NRROS CEBPA LILRA3 MOXD1 LY86 MYO1G RGS19 PIANP UCP2 ASPHD1 CRISPLD2 C11orf96 TBC1D10C PLD3 KCNJ8 ARHGAP30 PTPN6 LGI4 RAI2 FCGR2A MMP7 CD6 HLA-DRB1 LMOD1 ID1 RASSF4 PTPN22 SASH3 ADAMDEC1 IRF7 ITM2A CD14 LPAR5 PLBD1 ALDH1B1 MMP12 FBP1 CACNB2 VMO1 SGK1 NCKAP1L SHISA3 AKAP12 INPP5D VNN2 SAP25 ADAMTS14 TCEAL2 SELPLG S1PR3 MYL9 RASD1 IFIT1 AOAH S100Z ARRB2 APOD STK10 C14orf132 GPR84 CD52 MFNG PDE10A SPOCD1 PDE8B FCGR2C C1QB HPSE2 VGLL3 MYOM1 CARTPT PALM SPINT1 LRRN4CL DRAM1 TLR7 CCR5 HLA-DRB4 LAPTM5 TREM2 MYOC MNDA P2RX7 SRPK3 PTGS1 GADD45A HLA-DQA1 CTSD SYK S1PR4 SYNC SGCE CDKN2A SPI1 CCR2 HP CPVL CNTN1 PIK3AP1 ADA2 SBSPON CITED4 FGD3 SYNE2 KMO PGR COXFA4L2 SMPDL3A DCANP1 UAP1 MAPKAPK3 PRAG1 GPR65 IL2RG BIRC5 STRA6 CD109 HAND2 LDB3 TGFBR3 FUCA1 TNNT3 PTGER4 ACOT4 PLA2G7 CSRP2 GPNMB C12orf75 CNN1 NCF4 PRUNE2 APOC1 NABP1 MMP9 PLA2G15 KCNK17 ASPM CNIH3 FYB1 TMC6 HLA-DRB5 GALNT6 VNN1 FGL2 MXRA7 TMEM86A MSRB3 PLEKHO2 LONRF2 GPR20 PDE6G CXCL16 BID PTCRA FCGBP WASF3 UNC93B1 CD53 MYH10 CMTM7 ADAP2 DHRS9 SLAMF8 SRMS MATK TACC2 SLC7A7 PLCB2 GUCA2B AOX1 SCHIP1 PYDC1 GPR137B UAP1L1 LCP2 CASQ1 CD180 VSTM1 CD37 IRAG1 PTPN7 VAV1 RASAL3 ITGAM TDO2 RHOB PDZRN4 HTRA4 PARP12 PLXND1 KLK1 MS4A7 PTPRD AMPH GPR34 CSF3R ADAMTS4 PIK3CG TRPM2 NPR3 CD68 HCST GAS1 RTN4R CXCL14 PLIN1 SLCO2B1 SNX10 COXFA4L3 DOK1 MLC1 PLEK2 PARM1 ADAMTS9 TIFAB CD300LF HLA-DRA LGALS2 APOBR PHGDH TMOD1 RASL10A CD248 FMO3 JCHAIN SLC37A2 GLA IRF5 FNDC1 PODN LGALS9C MGST1 CX3CR1 PAG1 GALNT15 NRK FHL5 RAB7B BTK IL17B NFAM1 ARHGAP25 KLHL42 TIMP4 PRXL2B NICOL1 PFKFB4 FSTL3 CYP27A1 EMILIN2 CSTB NLRP12 FCGR3A MARCO FBXO2 AGRP CD84 PPP2R2B KCNE3 CAPG NEXN CHODL ALDH1L1 CCL18 MAN2B1 KLF9 LYVE1 TM4SF19 CNTN3 SLC25A4 HSPB2 LIMK1 TLR1 KCNJ5 NTF3 FBLN1 PERP MSX1 SYNPO2 C1QC SRPX OASL ADORA3 AGTR1 ACP5 SLC38A7 PHYHIP PKD2 MCAM FLNC CRTAM NFATC4 MMP1 LILRB1 RYR2 LIPA CCNB2 LPXN SDS POSTN CCL3L3 PLA2G2A FXYD1 IBSP LILRA4 SIGLEC1 ACKR1 CSF3 CAMK2N1 TNF SMTN LDOC1 AXIN2 HK3 CARD9 CHRDL1 TEAD3 FTL JAKMIP2 IRF8 HRK C3orf70 SLAMF7 APBB1IP HTRA3 IL1B MYEF2 MYOCD CACNA2D4 CCR1 CXCL10 IQCJ-SCHIP1 RASL12 CILP PI16 PLAU CLEC4G DNAJB5 ITGAL FAM107A SCRG1 TUBB3 ARHGAP9 HBA2 PKD2L1 SEZ6L2 DES ADRA2C DDX60L NTN1 CIAO2A CLEC4A CFL2 SIGLEC15 MEI1 RUBCNL FAM110A ASB16 CYTL1 ITGB2 ADCY7 LPAR1 ISM1 ACTG2 SCD ARL4C SPARCL1 HLA-DQB2 GMIP CLDN23 TREM1 ACTN2 ANXA8L1 TNNI2 SOCS2 SERPINA3 CCDC146 COL4A3 CTSS PID1 BCAT1 SIRPA CSF1R LAYN CD82 MYH11 ELN CASQ2 CDH3 RGCC PDLIM3 FIBIN OSR1 OLFML3 CEMIP RAB42 LIPE BCL2A1 DACT3 SORBS1 MEDAG TFPI2 NECTIN4 CTSB IL4I1 ADORA2B EGR2 GFRA1 TMEM200A SUSD5 ADAMTS1 ITGA8 PLD5 LAIR1 PACSIN3 GRK3 TMEM61 TNS1 APOC2 VIT CXCR4 C7 CORO1A IGFBP6 PGM5 TYROBP PCDH11X IL11RA TRAF3IP3 KRT14 TCAP CCL5 TNNT1 PRRX2 REEP1 IGLL1 HS3ST2 TPM2 CLEC5A SCIN COTL1 MS4A6A CYTIP ADAM8 ST14 NPTX2 OSBPL3 SELENBP1 TLR2 ST6GAL2 MFSD2A CD300A SPON1 CA2 LAMP3 RGS5 TMEM51 BIN2 CCRL2 ASCL2 NPNT SKAP2 MFSD1 ADRA1B P2RY13 MS4A4A LPP MAPK13 PAQR5 FCHO1 C16orf89 APCDD1 HLA-DQA2 BEND5 MECOM PCDH20 RHBDF2 RAMP1 FABP5 KCNA5 BEX2 PLIN4 DCN GPX1 DUSP26 PLCB4 NPL OAS1 NEURL3 BEX5 HCK LDLR GALNT16 SYNM SLC31A2 AQP9 SCARA5 CTSZ KRT31 TSPAN8 TNFRSF21 BAG2 CRTAC1 DPP4 LILRB4 NOD2 PLP1 TC2N NCF2 ACADL ASIC4 MT1X C3 VAMP8 ZBTB16 FERMT3 CYBA DPEP2 NXPH3 C3AR1 GZMA MYOZ2 HBG1 ITGA4 LGMN KLHL6 PLPP4 SLC22A3 CD83 JPT1 HS3ST1 SPP1 LMCD1 RASGEF1B KCNIP3 MTUS2 GPRC5A CD36 CNTN4 HSPB7 DBN1 NGFR YAP1 LILRA2 MAPK4 CD300C PCK1 CSK FERMT2 COL1A1 TIPE2 MILR1 NME8 HACD1 NFIL3 TOR4A VAV3 MYL2 SCARA3 CCL7 NRIP3 PTPRC KANK1 SLC29A3 CHI3L1 NCEH1 C2 LYN CCN5 FAM110D MYO18B HBD ELL2 TSPAN15 HAMP DEPTOR RBPMS MAP1B DCSTAMP OSR2 GULP1 IL10RA MSR1 BAMBI TFCP2L1 CCL4 SH3BGR TMEM47 RGS1 GAREM1 HLF ITGA7 IL17D HCAR3 SEMA3B SLA COL4A4 KCNN4 IGSF6 MT1M GSTM5 TAGLN RAB23 STAC3 NPY1R IFI30 TSPAN7 MYO1F SLC15A3 ANPEP NFKBIE HAVCR2 SUSD1 RYR3 SEMA3D GARIN5A EVI2B GPSM3 RBP4 CERS1 PPARGC1B MREG HLA-DMB BLNK ADGRE2 ATP6V0D2 NTRK3 RASGRP3 HMOX1 APOE FILIP1 FBLN5 PSAP GM2A RIMBP3 TPST2 CYRIB TMEM35A ZNF683 NPR1 C5AR1 IGLL5 MARCKS LGALS9 IL18 DAPP1 PLN HSPB6 WNT11 SMPX LILRB3 ANGPTL7 ANGPTL1 HLA-DPB1 ITGAX HLA-DPA1 CRYAB VIPR2 PPP1R9A TFEC SMAD9 SIGLEC9

Column: Table_4.xlsx-Sheet2-Supplementary_Table_4_The_details_information_of_overlapping_genes_between_T2DM_and_AS
Genes (27): MMP1 CD52 TDO2 C1QC CCR5 CLEC5A SLCO2B1 TYROBP CHI3L1 C3AR1 AQP9 CD300LF RBP4 C1QA RGS1 HAVCR2 IL1B GPR34 ALOX5AP MSR1 FGR GPNMB TFEC GPR84 PIK3CG SLA LAPTM5

Column: Table_7.xlsx-Sheet2-Unnamed_1
Genes (26): CHI3L1 TYROBP C1QA GPR84 AQP9 PIK3CG LAPTM5 HAVCR2 TDO2 MSR1 C1QC TFEC GPNMB MMP1 GPR34 IL1B RGS1 ALOX5AP C3AR1 CD52 CLEC5A CCR5 CD300LF FGR SLA SLCO2B1

Column: Table_8.xlsx-Sheet4-Unnamed_2
Genes (12): C3AR1 C1QA TYROBP C1QC CCR5 IL1B FGR LAPTM5 MSR1 HAVCR2 ALOX5AP CD52

Column: Table_9.xlsx-Sheet4-Unnamed_1
Genes (7): CCR5 IL1B C1QC C1QA MSR1 TYROBP C3AR1

Column: Table_14.xlsx-Sheet4-Unnamed_1
Genes (5): YY1 RELA NFKB1 SPI1 JUN
